Paper: PMC10534557
Gene lists read by software from the paper's tables and supplementary files (Rummagene). Names were converted to human gene symbols, whatever the organism studied; row order is not kept.

Column: nutrients-15-04081.nxml--Marker; nutrients-15-04081.nxml--Cytokine
Caption: were significantly different from previous multiplex studies on healthy adults, particularly IL-1RA and IL-17 (**Table 6**)  Comparison of healthy adult serum cytokine concentrationsIFN-γIl-1βIL-1RAIL-2IL-3IL-4IL-5IL-6IL-7IL-8IL-9IL-10IL-12p70IL-13IL-17ATNF-α
Genes (10): IL3, IL2, IL6, IL7, IL4, IL13, IL17A, IL9, IL5, IL10
